Paper: PMC12055718
Gene lists read by software from the paper's tables and supplementary files (Rummagene). Names were converted to human gene symbols, whatever the organism studied; row order is not kept.

Column: 12672_2025_Article_2519.nxml-Table_1-Genes
Genes (13): AGMAT, BEND4, BNIPL, CALCB, CATSPERQ, COL11A2, FAM24B, LEAP2, PDE1B, RPS6KL1, SRPK3, ULK3, ZFP37
